Paper: PMC6850467
Gene lists read by software from the paper's tables and supplementary files (Rummagene). Names were converted to human gene symbols, whatever the organism studied; row order is not kept.

Column: BJD-181-512-s005.xlsx-a_RDEBvsCtrl-Unnamed_1
Caption: carried out, contrasting each disease group (RDEB, KS or XPC) vs. healthy controls (Table **S3**)  Table S3. Differentially expressed genes  Click here for additional data file
Genes (688): ALPP, MFAP3L, ITGB4, FBP1, ID4, RAB20, EFNA5, H2AC25, SLC43A2, NLN, PGPEP1, PIM3, SLC2A1, C1GALT1, MAP7, PCSK6, APOE, TM7SF2, H3C4, ADCY7, HOXC5, NR3C1, RASSF4, SERTAD2, CCDC136, RAB26, TBX4, BTN3A3, POGLUT3, BATF2, MLH3, TMOD1, HAS2, NFATC2, FGR, ADORA1, TTLL7, RFLNA, LCK, AGTR1, DLK2, ERP27, DLL4, DBNDD1, SLC16A2, PLCE1, UCN2, DNAJC22, EREG, EPS8, ATP1A2, LRRC8B, FRY, FGFRL1, LITAF, CLEC2B, SPHKAP, NEURL3, BMP2K, HSPA6, JAK3, TKT, IHO1, SDR42E1, HOXD8, KRT8, AMIGO1, CRABP2, MAP9, HSD11B1, MITF, RNF150, OSR2, SSH3, APBA2, KLHL29, H4C8, MARK1, AFF2, RBP7, ARHGEF6, GNB4, TSPAN5, PRAG1, RUNDC3A, OMG, LRRFIP1, PTK2B, DAPK2, NYNRIN, IL17RD, TRAK1, CCL7, TNC, SEMA4G, ISL1, TSHZ1, EPHA4, HYCC1, DEK, PANX2, SH3BP2, LAMA3, LRP4, SERAC1, FCGR2A, PTX3, LTBP4, FAM167A, PLEKHA7, CDH8, KRTAP3-1, PDE3B, GLIPR1, TOGARAM2, DIPK1A, AR, FGF14, C4A, LYPD6, TMEM25, F10, C6orf141, AK5, ATXN7L2, ITPKC, PLCXD3, KIF17, NRXN2, PTGS2, PTGER3, AQP1, FYN, PRICKLE4, RASGRF1, PHLPP1, ITGBL1, ZNF365, ATP6V1G3, BFSP1, RXFP1, PLXNA4, TENT5C, CCDC89, CCDC85A, NUDT14, SLC68A1, CHRDL1, GSTM4, SERPINE1, OSBPL10, OTULINL, FRZB, SEMA3B, VGLL3, RARRES2, TRAPPC3L, TMEM200A, CLDN23, PCDHGA9, B3GALT5, PBXIP1, POSTN, GPR78, KRT81, ABCB4, FAM167B, HOXC6, FRMPD3, DRC7, PTGR3, GALNT18, TP63, MAP7D3, IP6K3, DBP, TBX15, ADAM19, SH3TC1, PLEKHA6, JCAD, ACOT12, SFRP1, AK4, LTBP3, TBX2, H2AC6, DCLK2, ECE1, NPR3, CAMK2N1, SEMA4B, KCNK2, GLRX, CDC42EP4, SHC3, FLT1, ST8SIA1, CORO2A, ACTC1, SDSL, FOXF2, S1PR3, DEF6, VCAN, TGM2, CUBN, DIO3, FOXD1, SLC35F6, ELF3, NINJ1, FERMT3, ESR1, PRKAR1B, TOR4A, BTG2, SLC29A1, THSD4, CLMB, RABGAP1, ITGB8, IRAG1, FHAD1, TNNI1, BCO1, NRG1, RET, CERS1, ENAH, ABCA7, GPR150, SHISAL1, LRRC75A, TNK1, TRAM1L1, CDA, KCNMB2, SLC35F2, ARRDC4, ANKH, PERP, ABI3BP, MYO1G, KEL, WLS, GBE1, CCDC69, CYP2S1, LXN, RILPL2, FAM13C, HOXA13, CALY, PLA1A, GPC4, LGR5, TNS3, EBF1, MAFB, SYNGR1, RARRES1, HHEX, C11orf87, FMO1, CMBL, FBLN1, SNCAIP, DLX2, KIF1B, SNCA, GPRC5A, NCAM1, AGRN, SATB2, ADAMTS5, COL7A1, MGLL, SGTB, RASSF7, APOD, ATRNL1, USP2, SLCO4A1, SOCS1, LTBP2, HORMAD1, MEF2C, VASH1, TMEM130, ALDH1A3, PRSS3, ADGRB2, NR1H3, EHBP1, FCHO1, SLC1A3, C12orf56, ICOSLG, PRR16, DUSP6, ANK2, TMEM140, EEF1A2, MEIS1, HOXB4, SLC10A6, POPDC3, HPSE2, BCR, RASL11A, GBGT1, CELSR1, ROCK2, ERICH2, CXCL16, BCL2, ACP3, VWA2, ARRB1, DIO2, ENPP2, SLC22A23, SANBR, TSPAN9, GSC, HIP1, C4B, LRRC25, UCP2, EMP1, RP2, ORAI3, INSYN2B, KCNJ6, SIM1, SLC2A12, HPSE, KLHL5, SEMA4D, FGFR2, IL27RA, CARD9, PDE8B, TRIM29, RBPMS, ITGB2, RBMS3, RRAS2, CTNS, NFE2L3, PIK3C2B, PBRM1, ADCY1, SOD3, MOV10L1, CHSY3, IRF5, STXBP2, CBS, MAP3K9, AREG, HSPB7, GGT1, SLC4A4, PLPP3, HOXC8, AGPS, KRT33B, TCF21, RHBDF2, SCUBE2, DKK2, OTOGL, BMP4, KIT, HMCN1, DLL3, REN, FLOT2, ALDH1A1, GPR27, HOXD4, VIM, FOXA1, IRX2, ST6GAL1, HDAC9, RTN4R, REPIN1, KRT38, MINDY2, LRRC2, TENM2, CPZ, ASB5, MAP3K7CL, C1orf226, POU2AF2, MSX2, SDC1, BCAM, AARD, TBC1D2, GBP5, FAM185A, CFL2, ITGA11, ETHE1, DAB2, EXOSC9, TCIM, SHOC2, SYNPO, ERMP1, LGI1, TGFBR3, RNF144B, MSX1, LYPD6B, IGFBP5, FZD1, CYYR1, TSPAN12, STK33, CARD11, NPAS3, FBN1, FBXW10, ASPNAT, HOXB2, STAT4, H2BC26, NIPAL1, HOXC4, IL33R, GATA2, NAP1L3, SPIRE2, CYB5R2, CNNM1, FMO4, CLUL1, ELAPOR2, HTR2A, SPAG9, ADAMTS15, GPR4, SWAP70, CD7, CSF3, EYA1, BPI, KLF6, CHST4, HOXB3, RAP1GAP2, TFAP2A, EIF2S3B, PHACTR3, HOXD1, TRDMT1, ITGA8, CD2AP, COL6A6, RASGRF2, CCL8, RADX, TGFBI, CATIP, KCTD14, CA11, B4GALT6, PRKCQ, ICAM5, EML2, GDF7, ZDHHC14, MBOAT2, ST18, ANKEF1, SYCE3, RNF182, RPS6KA1, DDX21, NT5E, SLC9A1, ADGRL4, GALNT3, NPTX2, MAP1B, ATP13A3, CPT1C, NCKAP5, NEK7, FGF7, IGSF3, KLHL3, NCAM2, RGL3, BOP1, NRTN, ZDHHC15, BNC1, MAP4K5, STRA6, NOVA1, PLEKHA2, ABCC6, HOXD3, NR2F2, CFAP91, HOMER2, GREM1, CERS4, FBXO2, CCL2, PTGER1, ELFN2, STK26, REPS2, DENND2B, PDZD8, TIAM1, CAPN11, KIF5C, SYNGR2, LMNTD2, FOXF1, SYNGR3, HERC3, NFE2, HLA-B, FUCA1, ARHGEF4, CAMK1G, NOS1AP, FAM162B, SALL2, TRHDE, NIPAL4, STEAP3, TMEM65, MMP24, WNK3, FBLIM1, RAB38, SOWAHC, SLC38A11, TMEM100, NEGR1, NECTIN1, FGF12, DOCK7, HIP1R, EN1, APELA, REEP2, TRIB1, MANEAL, L1CAM, MYO1B, CYP2W1, NRK, PITX2, SLC13A3, RGS2, PODXL, SERINC2, ICAM1, SYTL5, TBX5, CELSR2, HOXB6, TPBG, CTSH, DSP, IFITM1, ALX1, C4orf36, PTGS1, RAB11FIP2, MYT1L, SBF2, HOXB5, CDX1, TMEM47, LCTL, GHR, GREM2, DOC2A, CLSTN3, TNNT1, PSD4, INPP5D, ISYNA1, ISL2, PLAAT4, SCARB1, NPM2, CLGN, KRT32, CSF2, MAB21L1, EBI3, TFEB, TNFSF9, ATP8A1, VAX1, PTPRU, NDNF, NR3C2, CLEC2A, NFKBIE, PTPN14, GCNT3, KCNJ15, IL1B, LNX1, KIAA1755, DOK6, HSD17B2, SPDL1, TMEM51, ZNF488, TPD52, LYN, SYPL2, TBX3, OBSCN, RNF207, ANGPT1, PLEKHG4, LAMA5, CNTN3, NR2F1, CSRNP3, KRT36, DACH1, ETNK2, FAXDC2, UAP1, SMIM43, GCOM1, TTC39C, MMP9, CD34, ARMH4, SLC26A6, RIPK4, NUP210, DLX1, C1QTNF1, PRTG, SGSM1, ITPKB, ARHGAP31, SH3GL2, WDR17, TLE4, GAL, FN1, RAMP1, CFI, CD1D, HES2, TPCN1, INPP5J, NRN1, DDAH1, VTN, NFAM1, TEX29, LLGL2, DNAH7, COL27A1, KISS1, ATP6V0E2, VSIR, COBLL1, BMPER, GAREM1, CD163, ST8SIA2, EIF1AX, CCBE1, HOXB7, MAP7D2

Column: BJD-181-512-s005.xlsx-b_XPCvsCtrl-Unnamed_1
Caption: carried out, contrasting each disease group (RDEB, KS or XPC) vs. healthy controls (Table **S3**)  Table S3. Differentially expressed genes  Click here for additional data file
Genes (842): MT-ND6, SLC75A1, EPHA2, PHLDA3, FRY, DTWD1, CUTA, C12orf56, NUDT14, CBX4, ST6GAL1, SLC10A6, DPY19L1, NPDC1, AGTR1, PHEX, ADGRB2, TRAM1L1, RASSF3, PRKN, ZNF579, EFHD1, LRRC63, NRN1, PCGF5, FER1L6, HDAC9, HAGHL, RARRES2, ARMC7, LACC1, PRDX2, RALGPS2, NPM2, OSBPL10, SMIM43, ANTKMT, ZNF844, SCHIP1, ECI1, CCDC102A, HOXC5, RIGI, PLPP3, ACBD7, PPP1R37, ADRM1, ST8SIA1, HOXB3, NFATC2, METRN, PLCH1, PDE8B, SLC35F6, IL27RA, CCDC89, DAB2, SEMA3C, EXOC6, PRLR, EYA1, ZDHHC14, MAP3K7CL, FBLN1, GPR78, ZSWIM3, GDNF, POLRMT, ZNF865, BTG2, CNTN3, ARHGEF4, MAP3K8, ST8SIA2, CD109, ENPP2, SHBG, DTNA, SASH1, ZCCHC3, GATA2, TGFBR3, GPR68, TPM2, PDXK, HPSE2, BHLHE40, APBA2, DCLK2, DHCR7, FBN1, SATB2, TST, CMBL, APOE, CXCL10, ARMH4, JAK3, GAREM1, CABCOCO1, ZNF550, ABCA6, ENDOG, COBLL1, TNC, C1orf122, SAMD9, PCBP1, SHROOM1, SH3GL2, DLK2, MAP1LC3A, CUBN, IRF2BP1, NDNF, RPL36A, RBMXL1, LRP3, DIPK1A, SULT1B1, FADD, PARP9, MYPOP, DOHH, GFPT2, NRROS, PERP, PRR5, CXCL2, LAMA5, RBPJ, GPX1, XAF1, CARD16, MYO9A, PITX2, SOD3, STAT4, MAP7D2, ANKEF1, MAP1B, ARHGAP21, IFI44, ATXN7L2, CD163, STEAP2, DNAH7, STUB1, RSAD2, CNFN, KIAA1755, NFAM1, SPEF2, TNFSF9, SLC25A1, SCRIB, C4A, CA12, ARL2BP, KRT17, JOSD2, AK5, LRRC2, RFLNA, GLIS2, ETNK2, SEMA3B, KCNK2, ETHE1, SRM, SERTAD3, TENT5C, FBXL15, KCNJ6, SCAND1, TMEM147, BCAM, DMTN, NPR3, CLGN, TMEM100, PKD1, MANEAL, ALKBH7, FAXC, ESR1, RNASET2, DPP7, ANK2, RRAS2, DDX60, IHO1, EVA1B, TBC1D2, PIK3C2B, TRDMT1, ZNF662, PGAP6, CXCL8, OXTR, ADAMTS6, IFIT1, ATG101, SH3D19, ADGRL4, KIAA0513, FLCN, TMEM59L, MAP7, ATP8A1, CFB, FGF7, MMP12, ZNF334, DEF6, IFIH1, STEAP1, AQP1, VGLL3, TPD52, SHISA4, PRADC1, HAS2, TP53I13, BCL2, RBMS3, HMGB2, NR2F2, CA11, KLHL29, PPFIBP1, POLE4, SLC6A8, CLDN23, HSPB1, ELK3, SREBF2, ITGB8, ANGPTL5, ITGB4, USP2, PLSCR1, ZNF703, ITIH3, SLC1A3, ABCA9, SLC38A2, H3-3B, BMP4, GREM1, NPAS1, PTGFR, ARL4A, UAP1, CTXN1, CTU1, TGFBR3L, TTLL7, ITGB1, FASN, NR3C1, PTGER3, PSD3, ITPKC, MRPS26, ZFHX2, KRT38, LYPD6, ABCB4, SYDE1, SDSL, IL13RA2, TGFBI, RAMP1, TMEM130, ELAPOR2, KCNQ3, NPM3, TPRA1, PRAG1, TP53I11, EBF2, H4C8, TMEM121, HOXA10, RAB5IF, MNS1, PWWP2B, TRIR, CPTP, OBSL1, KIF26A, DYNC2H1, HOXD8, KLF7, CEBPD, DSEL, PRKAR1B, AMIGO1, GSC, DLX2, MPST, HCN2, PDZD4, TFAP2A, PDF, IFI44L, KMT5C, INSIG2, C1GALT1, TBX2, ANKRD28, HSPBP1, TENM2, GDF7, NFKBIZ, ORAI3, PARS2, SDF2L1, TACC2, MVD, CMPK2, SMARCD3, CSGALNACT1, CYP2S1, AJUBA, SCARB1, CIAO3, FZD1, TMUB1, HOXB4, WTIP, LTBP3, ZC3H12A, FBXO10, AHR, SLC5A2, NEU1, STAT1, GCOM1, PHETA1, SYTL5, MPDZ, MTTP, KEL, GBE1, CDHR4, TOR4A, ITGB3, TMEM161A, ZNF282, PTPRU, WDR83OS, RPS15, CALY, TNFAIP6, HPS6, SYNGR1, CORO2A, PRSS51, AURKAIP1, PAPPA, SHOC2, TNFRSF9, NXN, IFI16, ANGPTL4, CYP7B1, ISYNA1, PRR7, WFS1, NOVA1, DNM3, UCP2, SERPINE2, ANKRD9, MMAB, MIB2, SEMA4D, FST, TRABD, ADCK2, FAM162B, MRPL12, TNFAIP3, FAM174B, TBX4, ASB5, TLR1, ALDH1A1, FBXO2, NFKBIA, SNCAIP, MMP3, PRR16, ZNF837, SSBP4, MZT2A, HTR2A, DIAPH2, CXCL1, DNPH1, ADAMTSL5, FN3K, RAB30, SYNE2, PRKCQ, VEGFB, STXBP2, PRTFDC1, SPATA2L, CLTB, NANS, PTGER2, ADAM32, SCARF2, RARRES1, FZD2, DUSP7, ANGPTL1, GBGT1, PLEKHG3, SLC2A12, JCAD, COMTD1, FMO1, SBF2, KIF1C, REX1BD, USP9X, ADAT3, PAXX, CLEC2B, TMEM160, RASGRF2, RTN4R, ZNF25, PIK3R3, RNF182, ANGPT1, MTMR11, ADCY7, SGTB, OPN3, PIGK, FADS2, DYNLT5, WDR18, TNIP3, H2AC7, RABAC1, LLGL2, PPP1R16A, LRFN4, ADAM19, TGFBR1, ANKH, CYP2W1, PCSK6, NIPAL1, HHEX, ROCK2, NUP210, LNX1, SEMA4C, ZNHIT2, TMEM238, LMTK1, NR2F6, CELSR1, GPC1, DOC2A, SLC36A1, CXCL6, CBX6, GALNT18, GRIA3, TRNP1, OBSCN, GPSM1, OAS1, SLC52A2, TLE4, PGPEP1, VXN, EEF1A2, CCDC85B, GPLD1, ICAM5, CYP1B1, CSDC2, SHISAL1, NEK1, MFAP3L, HOXB6, LGI1, SLC27A4, INPP5D, ZFPM1, NCKAP5, ZFX, SIM1, JTB, FAM13C, DOCK7, ABHD17A, SLC2A1, GBP1, ISL2, HOXB7, KCNMB2, FYN, EMP1, SYNGR3, GIPC1, BNC1, PRKD3, CFAP69, RNASEH2C, SLC29A1, GREM2, TGM2, ATP5F1D, CEP126, DOK6, C19orf53, PTMS, AR, EGFL7, NT5E, DEK, CPZ, POSTN, EXOSC9, SNAPC2, SCARA5, SUMO1, MT1M, GNA15, MID1IP1, LTBP2, CCL20, NAP1L3, KCTD21, DLX1, ADAMTS5, SYTL2, MRPL34, FBXL18, LCTL, RAET1E, MTX3, HIF1A, GHR, KCTD9, NDUFS8, ANXA3, CBARP, EIF2AK2, NPW, DIO2, PCSK1N, VRK2, SLC30A1, STMN3, FZD4, BMPER, ANKIB1, PPME1, GALNT3, LPAR4, RBM42, PTPRE, MLH3, MEF2C, SLC39A3, NTM, PPDPF, AFF2, CCDC136, RBM3, FGF14, TIGD5, ASPNAT, NICOL1, UBTD1, CXCL5, THEMIS2, MBOAT2, PTGER1, TRIM11, CELSR2, RNF150, TOX, FLYWCH1, NBPF19, SYNGR2, ASPA, MARK1, HOXC8, CHAC1, PPP2R3B, MT1G, ALDH1A3, ERG28, AHCY, AREG, COL6A6, SYPL2, BLTP3B, MCOLN1, MYO1G, NPTX2, HOXA2, BPI, CD2AP, INSYN2B, VCAN, KLF6, ANKS1B, DNAJC4, ALDH5A1, FHL1, NLRX1, NOS1AP, PHLDA2, TSPAN9, CLIP1, JAG2, ZNF574, HOXA13, TRAK1, ITPK1, CAMK2N1, NOL6, LRFN3, WASHC3, CTSH, TNF, INPP5J, ZDHHC15, MAN1A1, EFNA5, LITAF, SLFN5, NAMPT, GBP5, JUND, IFIT2, ZSWIM4, FN1, SPON1, MRPS34, CYBA, ABI3BP, TMEM47, SLC22A23, ZNF488, EHBP1, ENTPD2, ZMYND15, LYPD6B, FAM174C, TPGS1, DIO3, IER5L, WDR17, SREBF1, ZNF775, GAL, CPNE4, WIPF1, FMO4, COXFA4L3, HES4, TNFSF8, TP63, OASL, ITGBL1, FAAP20, ABTB3, KCNJ15, MBOAT1, TMEM25, TOB2, LENG9, KDM6B, HOXC6, LVRN, PANX2, PTPRC, HOXC4, ZNF267, CH25H, NECTIN1, VIM, SELENOM, RUFY2, RPUSD1, CHRNA9, CCBE1, GET4, DEPDC7, HOXD4, RPS6KA1, ZNF219, CXCL3, IFIT3, MMP17, RNF41, KDR, PSIP1, IFT81, FLT1, MX2, NEK7, EXTL1, RAB23, KCTD3, ETS1, DHCR24, PTK2B, HERC5, PLA1A, PLEKHH3, HMCN1, ITPKB, ZNF205, AIMP1, CXCL11, SLC39A4, EBI3, IL4I1, L1CAM, NME3, GALK1, DKK2, AGPAT2, FAM167B, SGCD, BHLHE22, STEAP4, TAS1R3, PTX3, MRPL41, GJD3, PCSK1, HS1BP3, SIPA1, ARRDC3, DUSP1, EPHA4, ARRDC4, XG, AK4, BBLN, FAM241B, NR1D2, SBNO2, AGPS, SAMD9L, PODNL1, IDUA, SLC35F2, SLC43A1, EN1, SLC38A11, SRSF5, APOD, C10orf90, KLF3, HIC1, PF4V1, LMNTD2, KIF17, UBA3, STRA6, NPAS3, TMEM179B, TPBG, PITX1, NRP1, REPIN1, HMGXB3, MAPK6, RPL41, TTC29, ZNF428, PLEKHG4B, TRPM8, RASSF7, C1orf226, CHST11, H2BC12, SNX7, CTNS, DMPK, LIMS2, TMOD1, PDP2, HOXB5, PDXP, OAS3, MMP1, FBXW5, SPINT1, FRMPD4, SERTAD2, SACK1G, DACH1, HYCC1, SLC2A8, EIF3F, CHPF, EEIG2, IFIT5, PLCE1, JKAMP, SPIRE2, TRPA1, ISL1, NRXN2, NAB2, SLC1A7, IRAK1, FOXP4, HERC3, CFAP91, GRM1, HERC6, TKT, RASL11A, NR1H3, SERINC1, EPSTI1, RPS19BP1, OAF, GADD45GIP1, SCAF1, FBLIM1, MYO1B, SELENOO

Column: BJD-181-512-s005.xlsx-c_KSvsCtrl-Unnamed_1
Caption: carried out, contrasting each disease group (RDEB, KS or XPC) vs. healthy controls (Table **S3**)  Table S3. Differentially expressed genes  Click here for additional data file
Genes (307): SLC35F2, HPSE2, CYP2W1, TENM2, TMEM59L, BPI, PANX2, ALDH1A3, AP1S2, RPL41, SEMA3B, ANKRD9, MFAP3L, GBP5, AR, SH3RF3, CCDC102A, SYNGR3, IMPA2, MAP1B, TRAM1L1, IER5L, HOXC5, C1GALT1, CALY, EMP1, BMPER, MARK1, CDC42EP4, TSHZ1, AREG, ITGBL1, IRF2BPL, ALDH1A1, HOXD4, TGFBI, H2BC12, CARD9, C2CD4D, TMEM171, C12orf56, IGF2, HOXB7, INPP5D, PRAG1, PTGER3, SLC2A12, GNB4, RARRES2, LYPD6B, ALX1, B3GALT5, HMCN1, CSRNP3, SH3GL2, CTU1, SYTL5, FMO4, TPRA1, SLC2A1, ABCA6, HERC3, INSYN2B, CAMK2N1, BMPR1B, CELSR1, PITX2, ICOSLG, SLC2A8, SBF2, CA11, NUDT14, SERPINE1, TSPAN9, TPGS1, SYNC, HORMAD1, KIAA1755, CYP2S1, NR2F2, TLE4, SOCS1, DLK2, AK5, MYO1B, DSP, LTBP3, CNTN3, ARRDC4, HOXB4, TPMT, SLC10A6, POSTN, RASGRF2, DLL4, AGPS, DOK6, GGT1, KIT, PTPRU, RARRES1, HAS2, H2AC6, MAP3K9, DAB2, SHC3, AGTR1, TMEM25, TBX3, FGF7, ANKS1B, NICOL1, ASB5, PTK2B, PTPRF, HOXB6, NINJ1, TGM2, NCKAP5, H2AC25, ATP6V1G3, VCAN, CLGN, HOXC4, TGFBR3, ISL2, RAB5IF, PBRM1, FOXD1, ZNF365, NFAM1, PTGER1, GRIN3B, RSPO4, GARNL3, JUND, KCNK2, TCIM, SLC29A1, GREM1, EPHA2, FAM174B, SLC5A2, LYPD6, MITF, ARMH4, ADGRL4, FN1, NOVA1, ATP1A2, CBX6, CDH10, HOXD8, CD7, NDNF, RPL22L1, H2AC7, FBLN1, PIM3, SMIM43, KIAA0040, SCARB1, FADD, TIAM1, ADGRB2, C4B, CTSH, NAP1L3, ENPP2, NPR3, HOXA10, APOD, VGLL3, CHRNA9, FGF14, TNS3, LMTK1, LOX, NOS1AP, TNC, LLGL2, ANK2, NR3C1, TRAK1, JCAD, NRG1, SASH1, ITPKB, CD163, GBE1, CELSR2, NEK7, NRN1, SLC38A11, ISL1, KLF7, ZMYND15, EEF1A2, DACH1, GPR63, DOCK7, LNX1, JAK3, ENDOG, C1QTNF1, PRKCQ, HOXB5, FBXO2, NECTIN1, TKT, PRR16, RBMS3, ZNF93, LRRC2, ISYNA1, GLIS2, SOD3, STEAP3, DCLK2, EPS8, TCP10L, BMP2K, DLX1, ST6GAL1, LMNTD2, PEX6, KIF26A, SYPL2, FMO1, IHO1, BNC1, H4C8, ABCA7, COL27A1, CYBA, RFLNA, FOXF2, FMN1, EXOSC9, PTX3, GPSM1, HIC1, ITGB4, CD2AP, PDE3B, L1CAM, MAP7D2, TMEM47, NME3, VIM, SERTAD2, MOV10L1, NPAS3, MIB2, KLHL29, SHOC2, TPD52, GATA2, TGFBR3L, ITGB1, BTG2, SDK2, AFF2, SYNGR2, RTN4R, IGFBP5, RNF182, ZDHHC14, MBOAT2, CLEC2B, NR1H3, KCNJ15, PDE8B, NPDC1, ABI3BP, SEMA4D, RBM3, HOXC8, ADCY7, LAMA5, RNASET2, MAP7, LTBP2, C1orf226, GDF7, ABCA3, TFAP2A, TMEM179B, NIPAL4, STRA6, GJD3, SEMA4B, HOXB3, EN1, CCL8, FAM167B, ENAH, USP2, ANKH, TXNIP, ESR1, SCN5A, FHAD1, KCNJ6, DIPK1A, CUBN, OPCML

Column: BJD-181-512-s005.xlsx-d_Common-Supplementary_Table_3d_Commonly_dysregulated_transcripts_in_RDEB_XPC_and_KS_vs_Controls_FDR_0_05
Caption: carried out, contrasting each disease group (RDEB, KS or XPC) vs. healthy controls (Table **S3**)  Table S3. Differentially expressed genes  Click here for additional data file
Genes (187): CA11, ADCY7, BNC1, USP2, L1CAM, MAP7, SEMA3B, BTG2, CNTN3, NPAS3, TGFBI, GDF7, NR2F2, ITGBL1, CELSR2, PTK2B, PTGER3, DCLK2, HOXB7, LRRC2, HMCN1, HAS2, NDNF, FBXO2, SLC29A1, LMNTD2, EEF1A2, SLC35F2, RTN4R, RARRES1, NUDT14, AFF2, CD163, TGM2, KCNJ15, PITX2, HOXC4, SERTAD2, NPR3, SYTL5, HOXB4, HOXC5, KIAA1755, NCKAP5, C1orf226, TNC, SLC2A1, ALDH1A1, JCAD, ESR1, DLK2, FMO1, TSPAN9, FN1, CALY, LYPD6B, VCAN, DACH1, POSTN, EXOSC9, EMP1, PDE8B, AGTR1, TRAK1, TLE4, GBP5, DIPK1A, RNF182, MAP1B, BMPER, SEMA4D, MARK1, DLX1, NOS1AP, FMO4, STRA6, IHO1, LTBP3, RASGRF2, AREG, GREM1, NRN1, TPD52, SLC38A11, NOVA1, MFAP3L, VIM, HERC3, ITGB4, ABI3BP, SHOC2, NAP1L3, CLEC2B, CTSH, HOXD8, KCNK2, ST6GAL1, PTGER1, NR3C1, AR, NEK7, DOCK7, PRR16, DOK6, ARMH4, PTX3, TKT, C1GALT1, ZDHHC14, ADGRB2, H4C8, MAP7D2, SYNGR2, HOXB3, ENPP2, FBLN1, NECTIN1, PANX2, FGF7, SYNGR3, SYPL2, SMIM43, FAM167B, NFAM1, PTPRU, SLC2A12, HOXD4, PRAG1, LNX1, JAK3, TMEM47, ALDH1A3, ASB5, HOXC8, EN1, CYP2S1, PRKCQ, LAMA5, MBOAT2, ARRDC4, ANKH, LTBP2, KLHL29, C12orf56, RBMS3, TRAM1L1, BPI, TENM2, SOD3, TFAP2A, INSYN2B, SH3GL2, LLGL2, FGF14, APOD, SLC10A6, VGLL3, ISL2, GATA2, CELSR1, AK5, ISL1, CUBN, ADGRL4, HPSE2, HOXB5, TGFBR3, ITPKB, MYO1B, SCARB1, CD2AP, CYP2W1, LYPD6, ANK2, KCNJ6, SBF2, AGPS, CLGN, HOXB6, CAMK2N1, DAB2, NR1H3, INPP5D, TMEM25, GBE1, ISYNA1, RARRES2

Column: BJD-181-512-s005.xlsx-d_Common-Unnamed_1
Caption: carried out, contrasting each disease group (RDEB, KS or XPC) vs. healthy controls (Table **S3**)  Table S3. Differentially expressed genes  Click here for additional data file
Genes (188): CYP2S1, ADCY7, KLHL29, SOD3, CTSH, ST6GAL1, HOXC4, ESR1, RARRES2, EEF1A2, TKT, RFLNA, LLGL2, IHO1, TMEM25, APOD, GATA2, HOXC5, SBF2, ENPP2, SEMA4D, BPI, TGM2, BMPER, TRAK1, LAMA5, KCNJ15, HOXB3, EMP1, SH3GL2, BNC1, HOXD8, ASB5, NCKAP5, DOCK7, TFAP2A, NEK7, FN1, SLC38A11, SERTAD2, NUDT14, INPP5D, TNC, KCNK2, ISL1, LYPD6B, PRR16, MBOAT2, MAP7D2, DACH1, TGFBR3, PDE8B, HMCN1, RNF182, AGPS, ADGRB2, SLC2A1, GBE1, ABI3BP, PTGER1, FMO4, LTBP3, CLGN, ANK2, MAP1B, NECTIN1, NDNF, HOXB6, FBXO2, FGF7, SLC35F2, CELSR2, PTGER3, NPR3, TPD52, DCLK2, HOXB4, CYP2W1, AR, CUBN, NR1H3, JAK3, C1GALT1, FGF14, NR2F2, HOXD4, POSTN, ARRDC4, SYNGR3, SHOC2, LTBP2, TRAM1L1, NOS1AP, CAMK2N1, PANX2, ALDH1A1, GBP5, PTPRU, NAP1L3, SYTL5, GREM1, SCARB1, LMNTD2, MARK1, STRA6, VIM, H4C8, CD163, DOK6, SLC29A1, CD2AP, NR3C1, ANKH, KIAA1755, PRAG1, AFF2, INSYN2B, MFAP3L, ADGRL4, RARRES1, ZDHHC14, HPSE2, PRKCQ, DLX1, ITGBL1, DLK2, LYPD6, TSPAN9, C1orf226, JCAD, C12orf56, LRRC2, TGFBI, HERC3, SEMA3B, CNTN3, CLEC2B, NOVA1, ALDH1A3, SYPL2, AGTR1, ISYNA1, SYNGR2, FBLN1, TLE4, EN1, RBMS3, ITGB4, VGLL3, SMIM43, CELSR1, PTX3, TENM2, SLC10A6, FMO1, DAB2, KCNJ6, RASGRF2, EXOSC9, SLC2A12, ITPKB, HAS2, AREG, CALY, L1CAM, HOXB5, PTK2B, GDF7, NFAM1, USP2, NRN1, ARMH4, BTG2, HOXC8, HOXB7, PITX2, CA11, MAP7, LNX1, DIPK1A, NPAS3, VCAN, FAM167B, AK5, MYO1B, ISL2, RTN4R, TMEM47
